Gene lists read by software from the paper's tables and supplementary files (Rummagene). Names were converted to human gene symbols, whatever the organism studied; row order is not kept.

Genes (41): SLC2A4, LRPAP1, NR2F2, IDH1, IFIT5, SLC38A5, DCAF11, TIAM1, IRF8, DDX54, TGFBR2, MX2, EPHA4, CREM, TUBA4A, PLN, GPX7, TBC1D1, DECR1, APRT, CDKN2C, KAT6B, GLS2, NDRG4, BMP7, ACADL, ADCY8, ACSL1, CLDN1, PLPP3, ACSF3, SEC22B, ARID1A, CAT, CASP7, PPARA, CDC25B, CRISP2, NSUN3, TGM1, NFKBIA
Column: ijms-26-04151.nxml-Table_5-Gene

Genes (8): GPX7, CDKN2C, TUBA4A, CAT, PPARA, ACSL1, DECR1, ACADL
Column: ijms-26-04151.nxml-Table_6-Gene

Paper: PMC12071939
